Paper: PMC4084638
Gene lists read by software from the paper's tables and supplementary files (Rummagene). Names were converted to human gene symbols, whatever the organism studied; row order is not kept.

Column: v1.xml-Table_1-Fusion
Genes (5): RET BRAF ALK NTRK1 ROS1
